Gene lists read by software from the paper's tables and supplementary files (Rummagene). Names were converted to human gene symbols, whatever the organism studied; row order is not kept.

Genes (46): LAG3, KIR3DL2, HLA-DRA, KIR2DL1, TNFRSF18, TIGIT, BTLA, CD70, CD96, CD226, CD27, IDO1, PDCD1, CD86, LGALS9, HLA-DOA, HLA-DOB, HLA-E, KIR2DL3, CD209, CD47, CD28, HLA-DPB1, PVR, TNFSF4, HLA-DMA, KIR3DL1, BTN3A1, HLA-DQA1, BTN2A2, KIR2DS4, TNFSF9, HLA-DMB, CD274, HLA-DRB5, PDCD1LG2, TDO2, SIRPA, CD276, CEACAM1, CD160, BTNL3, TNFSF14, CD80, ICOS, ADORA2A
Column: mmc8.xlsx-Sheet1-Unnamed_1

Paper: PMC10900961
